Source: Rummagene, which extracts columns of genes from supplementary tables. Genes are given as human symbols even where the study used another organism, and not in the table's order.

Genes (12): FAU, HTR1E, RPS19, RPS20, RPS21, RPS23, RPS24, RPS25, RPS26, RPS27, RPS28, RPS29
Column: ao4c11664_si_001.pdf-1-S18

Paper: PMC12392188
